Source: Rummagene, which extracts columns of genes from supplementary tables. Genes are given as human symbols even where the study used another organism, and not in the table's order.

Genes (16): CDT1, CLSPN, CLSTN3, COL6A6, FREM2, HEG1, IL17RC, ITGAD, KRTAP6-1, MYH4, MYOM3, PDZRN4, RBM34, RYR3, SLC5A12, SRGN
Column: supp_mcs.a002998_Supplemental_Table3.xlsx-Sheet3-Gene
Caption: Supplemental Material

Genes (22): CEP126, CIMIP2B, CLCN7, COL4A3, DARS2, EVC, FLVCR1, GJA8, HSD3B2, KRTAP6-1, LRCH4, LRIG3, NAT14, OR51B4, PANK2, PPP1R9A, RAD54B, RAD54L2, RLBP1, SYT17, WDR48, XPNPEP3
Column: supp_mcs.a002998_Supplemental_Table2.xlsx-Sheet3-Gene
Caption: Supplemental Material

Genes (33): ABLIM3, ADCY8, ARID1B, ASB13, BCL6B, BIRC6, CEP290, CNTNAP1, COG7, COPA, EIF1B, GOLGA6L2, GPC3, INO80, KIF1A, KMT2B, KMT2C, MCEMP1, MRTFA, MSH6, MTFMT, MYH6, NPHP1, PTEN, RECQL, SLC43A1, SLC6A7, SNTG1, THAP12, TOM1L1, TPRG1, USP9X, UTP11
Column: supp_mcs.a002998_Supplemental_Table1.xlsx-Table-Gene; supp_mcs.a002998_Supplemental_Table1.xlsx-Sheet1-Gene
Caption: Supplemental Material

Paper: PMC6071566
